Source: Rummagene, which extracts columns of genes from supplementary tables. Genes are given as human symbols even where the study used another organism, and not in the table's order.

Genes (568): PPT2, BCL11B, STK11, PARP4, ZBTB7B, PPP2R1A, KIT, CDC73, PTPRC, ERG, SOX17, TGIF1, SOX9, CRTC1, CD58, SMARCB1, MEN1, CCDC6, PRKCB, IFNAR1, DROSHA, PDE4DIP, RPS6KA3, ZNF93, SETBP1, CASZ1, PIK3R1, EIF1AX, MYC, KRAS, MAP2K4, TRAF3, LIFR, BCLAF1, H3-3A, TOP2A, BRD7, ABI1, RGL3, SLC45A3, ZFP36L1, BRCA1, KDR, CDKN2A, PRKCD, EPHA7, TRIM24, LTB, AR, TFG, TCF7L2, TSC2, ZFX, FOXP1, LRP1B, ZNF429, PDGFRB, HRAS, HSP90AA1, RET, CAMTA1, CMTR2, JAK1, TRIM33, SPOP, APC, SMAD3, PML, PLCB4, PIK3CA, MTCP1, ENPEP, FGFR4, NFKB2, TET2, IRF4, NKX2-1, BTK, EWSR1, PDCD1LG2, CLTCL1, WAS, KDM3B, MGA, SETD2, CSF3R, KEL, RAF1, IRF1, AKT3, SGK1, CD79B, RPS3A, AJUBA, FGFR1, TNC, ADGRB1, NOTCH1, SOS1, ALB, NUP214, EBF1, VHL, SATB1, BIRC3, FBXO11, UGT2B17, ZNF780A, CREBBP, DNAJB1, ATR, FGFR3, CIC, TRRAP, RPL22, EPHA3, POU2F2, PRRX1, CPEB3, CUL3, MYO5A, HOXC13, VAV1, HNRNPA2B1, AFF3, AKT1, IKZF1, RAD21, NUMA1, CARS1, TNFAIP3, CASP8, NRAS, BCOR, PTCH1, ZEB1, EZH2, ACSL3, GTF2I, FOXO3, CDKN2C, ALK, ELN, CARD11, AMER1, KDM6A, ZRSR2, PRF1, BCL7A, MAP3K1, PRDM1, ETV4, EP300, CLIP1, FBXW7, B2M, CYSLTR2, ABL1, DCSTAMP, SIRPA, PTPN11, FAT1, CBFB, FAM174B, EIF3E, BIRC6, MEF2B, NRP1, SOHLH2, ABL2, KLHL6, FANCC, ZBTB16, KIF5B, EPHA2, TET1, TOP1, FOXO1, GNA13, CYP2C8, LOX, EFTUD2, PTMA, GATA2, XPO1, TNFRSF14, SIN3A, NTRK3, EHD2, MAP2, SOX21, FGD5, PPP6C, SDC4, TAF15, ETV5, TCF4, WT1, HLA-B, CXCR4, PRKAR1A, TBX3, PIK3CB, HGF, EML4, CRNKL1, KIFC1, RAP1GDS1, CDH10, IL7R, MYD88, ZNF148, IRAK1, BCORL1, CCR7, NCOA2, CBL, CBFA2T3, RBM39, CDKN1A, KLF4, GATA1, LDB1, DAZAP1, CDK4, COL1A1, ATF7IP, TBL1XR1, POLE, FN1, GNA11, AFF1, GNAI2, ARID1B, USP8, ATM, ARHGAP5, INO80, HIP1, FAT3, CR1, HSPG2, CDH11, BMPR1A, NBEA, KMT2D, SRSF2, EGR2, KDM5A, ZNF721, SMARCA4, LATS1, NIPBL, ATG7, SP140, BCL9L, MAPK1, MLLT1, FANCA, STAG2, ERCC2, PIM1, RSPH10B2, NT5C3A, NXF1, SUSD2, DAXX, U2AF1, ESR1, ERBB2, ABCB1, RBM15, RHOA, CCND1, WNK2, RAC1, NF2, UBE2D2, ID3, IDH1, HERC2, FUBP1, CHD4, NFKBIE, NSD1, AXIN1, ETV6, U2AF2, MTOR, TLL1, FOXA1, PTPN6, TEC, DTX1, ZXDB, P2RY8, USP9X, FHIT, JAK2, NCOR2, NFE2L2, SOCS1, ZCRB1, WRN, MSI2, SMAD2, MALT1, IRS4, DCC, MAX, SEPTIN9, NF1, ZNF208, PTEN, NTRK1, BRAF, RBFOX2, DDB2, PTPRB, PPP3CA, DGCR8, STAT6, DICER1, CEBPA, NRG1, SUZ12, CTCF, SET, DDX3X, ZNF521, LATS2, FAT2, CHD2, RGS7, NKTR, KDM5C, NPEPPS, PRR14, NFATC2, MYH9, RNF6, CHEK2, RGPD3, NPM1, MYCN, PAK2, PCDH17, SRGAP3, XPC, ELF3, ERCC3, FAS, NCOA1, CCND2, NSD2, UBE2A, FLCN, TGFBR2, H3C2, MDM2, SMO, MB21D2, HOXD13, PMS2, BRD4, ZNF626, RARA, RALGDS, IFNGR1, SMARCD1, SIX1, CTNNB1, USP44, KMT2A, KMT2B, PLAG1, TP63, ING1, EPS15, DCAF12L2, BTG1, DIS3, HSP90AB1, RXRA, GNAS, TENT5C, ACVR1, PBRM1, ACVR2A, CNOT9, LY75-CD302, PLCG1, RBM10, CDH1, MLLT3, PDGFRA, BCL9, RIPK1, RECQL4, ASXL2, PHF6, PABPC1, PSIP1, PPM1D, DDX6, NCOR1, BCL2L12, LPAR4, RUNX1T1, USP6, LPP, PRDM2, CDKN1B, ZNF814, RANBP2, ELL, FOXA2, FOXD4L1, RASA1, NONO, SALL4, QKI, HOXA11, BCR, HNF1A, RABEP1, STAT3, ERBB3, IKZF3, ARID1A, MAP2K1, RBM38, NIN, FANCD2, ASXL1, PEG3, TRIP11, H4C9, PCMTD1, GNAQ, NFKBIA, BCL10, PTPRK, RUNX1, FGFR2, NPRL2, LRIG3, RRAS2, DNMT3A, ARHGAP35, FAM135B, FLT3, MET, AXIN2, BCL11A, ATRX, MED12, POLD1, EXT2, LZTR1, ZNRF3, SMAD4, BRCA2, GATA3, GMPS, KAT6A, RASA2, EGFR, MAF, TP53, PTPN14, SH2B3, PTPRT, SETDB1, FAT4, DUSP16, STIL, CIITA, CUX1, KEAP1, MARK2, CDX2, JAK3, TSC1, RBFOX1, POLQ, NEFH, PTPN13, ARHGEF10L, MSN, FOXL2, ARHGEF12, DHX9, TFAP4, STAT5B, ZBTB20, RELA, HTRA2, TRIM49C, NOTCH2, ZNF165, ACKR3, MCM3AP, CACNA1D, MYH11, SETD1B, EPAS1, ERBB4, KAT6B, UBR5, MDM4, RHPN2, KLHL36, ZNF680, PRKD2, FH, RPL10, BCL2, RNF43, TCIRG1, GLI1, FANCF, ARHGEF10, HLA-A, BMPR2, IL6ST, WDR45, FBLN1, SFMBT2, IKBKB, CYLD, MAP2K7, CLTC, GRIN2A, BCL6, PREX2, CDK12, MAML2, PTPRD, WNK4, ELF4, RNF213, SMC1A, KMT2C, CNOT3, POT1, KLF5, RRAGC, FAM186A, FBN2, BAP1, NRK, IDH2, PCBP1, RB1, FLT4, ZFHX3, ARAF, SPEN, MECOM, CCND3, ARID2, STRN, DOT1L, SF3B1, SMARCA1, PDPR, ESRRA
Column: Table1.XLS-Table_S1-Table_S1_568_cancer_driver_genes_included_in_this_study
Caption: Click here for additional data file

Genes (96): POLQ, NFKBIE, NPM1, TRAF3, NRAS, KIFC1, SMARCD1, FANCA, PRKCD, SUZ12, NSD1, SMARCB1, STIL, CBFA2T3, PABPC1, KDM3B, GMPS, SOX9, PLCG1, FANCF, MYCN, PHF6, RET, POLD1, SMARCA4, PPP2R1A, ASXL1, DHX9, NT5C3A, DNMT3A, MAP2, ETV4, ESR1, FAT2, ZNF93, ALB, ABL1, BCL7A, CYP2C8, NONO, DROSHA, FUBP1, CASP8, CNOT3, CDK4, BRCA2, FANCD2, LZTR1, AXIN1, BCL2L12, DOT1L, FOXO1, ERCC2, KDM5C, DAXX, AFF3, CDKN2A, RAD21, EFTUD2, SETDB1, SEPTIN9, LOX, TRIM24, EZH2, CNOT9, PTMA, HOXA11, CDKN2C, CD58, MECOM, MARK2, BCL9, XPO1, IRAK1, TFAP4, SMAD2, BRCA1, HSP90AB1, UBR5, P2RY8, BCORL1, UBE2A, TOP2A, ATR, BCL9L, RECQL4, DAZAP1, CPEB3, TET1, U2AF2, NPEPPS, PSIP1, HSP90AA1, HRAS, CDX2, NSD2
Column: Table1.XLS-Table_S2-Table_S2_Survival_associated_DE_CDGs_in_univariate_Cox_regression_analysis_in_TCGA-LIHC_cohort
Caption: Click here for additional data file

Genes (7): IRAK1, MYCN, HRAS, NRAS, PABPC1, CDKN2C, LOX
Column: Table1.XLS-Table_S3-Table_S3_Multivariate_Cox_regression_analysis_identified_seven_genes_which_were_used_to_construct_risk_score_in_HCC
Caption: Click here for additional data file

Paper: PMC9395598
